Paper: PMC1064886
Source: Rummagene, which extracts columns of genes from supplementary tables. Genes are given as human symbols even where the study used another organism, and not in the table's order.

Column: ar1458.nxml--Gene_name
Caption: autoimmune diseases, such as systemic lupus erythematosus, multiple sclerosis, allergic rhinitis and asthma (Table **3**)  Upregulated genes (Delta > 5, P < 0.01) not previously reported to be associated with arthritisAMIGO3CORO1AGYKKDAPLCP2LTBP2Ly-49.9MATR1OLR1SLFN4
Genes (137): CMKLR1, CXCR4, SELL, GPNMB, COL5A2, CXCL6, CCR2, MMP23B, CD4, IL4R, MMP3, SCARB2, SFRP1, FZD2, PLAU, COL5A3, PSMB9, PTGES, MMP14, CCN5, NCF1, TAP1, ADAMTS1, ANPEP, ITGAM, VEGFD, COL12A1, PPBP, CCL5, TNC, SCARB1, NOS2, IRF1, ICAM1, MEFV, CD2, NPR1, MX1, SERPINE1, IL2RG, RALGDS, MAL, BTNL2, MAPK10, MT1A, PDE4B, LGMN, C2, DBNL, CCL11, CCR5, CXCR2, STMN2, SLPI, LCN2, MASP1, STC2, NFKBIA, CXCL2, STX2, C1S, PLAUR, PCDHGC3, GALNT1, CXCL10, ITGB7, IL13RA1, SYK, NINJ1, LST1, P2RX4, IL6R, S1PR3, CISH, ANGPT1, TNF, INPP5D, C3, PLAA, IL1RN, NSF, HFE, MMP12, CKLF, CD14, CCL20, ADCY4, HP, OAS1, HLA-DMA, SOCS3, PRKCB, CCL17, GRK5, ARRB2, IL7, CCR1, NFKB1, EVL, PSMB8, HLA-DMB, TGFB1, MX2, RGS2, CD79B, EMB, HPSE, C5AR1, IL6, PTAFR, ORM1, CCND3, CCL3, CD44, HGS, GBP2, MMP13, SELE, UBD, SELP, BAIAP2, ITGB3, CD74, KRTDAP, RGS19, AGTR1, CCL4, LCP2, PCSK5, VAV1, RRAD, RET, TIMP1, VCAN, COL18A1, CTSZ, IL1R2

Column: ar1458.nxml--Gene
Genes (7): AMIGO3, SLCO2A1, CORO1A, OLR1, KRTDAP, LTBP2, LCP2

Column: ar1458-S1.xls-up-regulated-Gene_Name
Caption: (Fig. 3). ESTs were excluded from Table 2 and from subsequent clustering analysis. See **Additional file 1**  Additional File 1Excel spreadsheets summarizing all of the genes upregulated (Delta > 1.8 and P < 0.01) and downregulated (Delta < 1.8 and P < 0.01) in ankle joints from SCW-induced arthritis in Lewis (LEW/N) rats on days -13.8 (4 hours after intra-articular injection of SCW), -13 and 3. Data are expressed as the mean fold increase in gene expression (D = Delta) in SCW-injected animals compared with the expression in the corresponding PBS control group, along with P values  Click here for file
Genes (364): HMOX1, BIRC2, ESS2, SDC4, UGT1A7, NOS3, MET, NOS2, BAIAP2, CCL20, PTPRJ, PTAFR, PTPRE, TRB, PLSCR1, RGS19, PLK1, ORM1, SPN, CD2, POLA1, SV2B, GAMT, CCR1, MMP14, HNRNPAB, RBM14, POU3F1, HDC, SFRP1, MYH9, EHD4, STAR, SYK, F2R, P3H4, ITGB7, CCND3, IL7, CORO1B, TP53, NMT1, DCPS, CD79B, C1GALT1, IL4R, AIFM1, FZD1, BASP1, LOX, RNF4, SELE, MASP1, OPLAH, MACROH2A1, RASA3, ICOS, CXCR4, LBP, LGMN, HP, STC2, PCDHGC3, TGFB1, ODC1, CXCR2, HIF1A, HSP90AA1, C2, FABP7, VMP1, MAL, ADAMTS1, CCL11, CST3, MX2, SFRP2, BCL2A1, IL6, RPA2, TGM2, RET, STX7, OLR1, FGF7, CARHSP1, SLC29A3, GNRHR, IL1R2, MX1, TIMELESS, TMEM37, PTN, LCN2, EVL, FST, GMFG, B4GALT1, CCL5, CCR5, KCNAB2, MMP12, HAVCR1, ESYT1, PDIA4, IGF1, CYP7B1, PRKCB, TNC, TNF, AURKB, KMO, CXCL10, MT1A, HMMR, IL6R, PTPRC, SLA, GADD45A, CYP4B1, SSTR1, ARG1, STX3, SRC, NEK6, HTR2B, RPS6KA1, GRK5, LRAT, ADCYAP1R1, KPNB1, SLCO2A1, ACOT7, SLC13A3, TRPV2, GAS6, PTTG1, IL1RN, RGS2, PGLYRP1, FADS3, APAF1, PKN1, VEGFD, CYBA, BTNL2, VWF, CD74, HLA-DMA, CASP6, LITAF, CD44, C3, AIF1, PLCB1, ICAM1, CEBPD, CD40, ITGAE, ITGAM, CISH, HCK, ATF3, ZNF354C, KIF15, MYOG, RIPK3, OLIG1, NPR1, S1PR3, SORL1, SERPINH1, PGAP6, RAB13, NFKB1, PIP4K2A, IL13RA1, NINJ1, SCARB2, P2RX4, CD82, LST1, RAB4B, PTS, STMN2, PTGFR, CD53, KCNN4, VCAN, SFRP4, SLC7A7, DBNL, RRAD, LMNB1, SLPI, ARPC1B, HDAC4, CCR2, ZFP36, CLIP2, FZD2, ST8SIA4, PSMB9, ENPP1, MPEG1, IGSF6, AP2S1, FGA, ARRB2, APOC1, TXNRD1, SLC15A3, FGR, SAMSN1, SHOX2, MAPK10, HAS2, LCP2, CFLAR, PLOD3, ABCG1, RAN, MMP13, GALNT1, ANGPT1, SOCS3, VAV1, CXCL2, ERP29, SLC25A25, TALDO1, CCL3, SPESP1, TFPI, SARDH, CASP8, ADGRL4, DDAH1, SLC1A3, CCN5, PCSK5, TAP1, AGTR1, CREM, NTRK2, SOD2, AP2A2, ADCY4, KCNE3, LFNG, PXK, HGS, PLAA, CX3CR1, TFPI2, MYC, C5AR1, BIRC5, CD4, COL5A3, MEGF6, SORD, PLAUR, AMIGO3, COL12A1, CORO1A, HIP1, PTPN1, CCL17, APOBEC1, CKLF, LTBP2, UBD, STX2, HLA-DMB, ADM, CD38, CPLX1, LIPA, ANPEP, GBP2, EMB, SELP, ARHGAP4, IL33R, PTGER4, INPP5D, NFIL3, CCL4, BMP15, TIMP1, PAFAH1B3, CD14, SERPINE1, LAPTM5, SLC5A2, TBXAS1, APOC4, BCAT1, PDE4B, FGL2, ENTPD1, SLC28A2, JAK2, PSMB8, NSF, CXCL6, RALGDS, GGCX, CTSZ, HPSE, CRLF2, KRTDAP, C1S, GPNMB, PLAU, CD37, KCNJ15, SKAP2, CYBB, NCF1, MEFV, BLVRA, SELL, BAK1, ITGB3, GCH1, PPBP, BST1, OGFR, CASP3, OAS1, PLPP1, CMKLR1, TPP1, ADA, RUNX1, HFE, COL5A2, MATK, P2RY6, PTGES, DLL1, SIRPA, MMP3, SLC44A1, DDOST, IRF1, JUNB, SLC11A1, NOX4, SCAMP4, SNX1, MMP23B, SAMD4B, BAX, PLA2G2A, NFKBIA, COL18A1, IL2RG, PTPRO, SCARB1, CEBPB, ADPRH
